Paper: PMC13777723
Source: Rummagene, which extracts columns of genes from supplementary tables. Genes are given as human symbols even where the study used another organism, and not in the table's order.

Column: v1.xml-Table_2-Genes; v1.xml-Table_3-Genes; DataSheet1.xlsx-工作表1-Gene_Name; DataSheet1.xlsx-工作表1-Gene_ID
Genes (14): AKT1, BRAF, CTNNB1, EIF1AX, GNAS, HRAS, KRAS, NRAS, PIK3CA, PTEN, RET, TERT, TP53, TSHR

Column: v1.xml-Table_4-Genes; v1.xml-Table_5-Genes
Genes (7): BRAF, CTNNB1, EIF1AX, GNAS, HRAS, PTEN, RET
